Paper: PMC7052925
Gene lists read by software from the paper's tables and supplementary files (Rummagene). Names were converted to human gene symbols, whatever the organism studied; row order is not kept.

Column: jcav11p2348.nxml--Gene_symbol
Caption: In our study, **1**  Hub genes in the midnightblue module related with CRC recurrence|logFC|MYL9MYLKCNN1DESHSPB8SPARCL1KCNMB1KANK2AOC3CSRP1PPP1R12BPLNSYNMPDLIM3FERMT2
Genes (15): AOC3, CNN1, CSRP1, DES, FERMT2, HSPB8, KANK2, KCNMB1, MYL9, MYLK, PDLIM3, PLN, PPP1R12B, SPARCL1, SYNM
